Source: Rummagene, which extracts columns of genes from supplementary tables. Genes are given as human symbols even where the study used another organism, and not in the table's order.

Genes (5): TLR3 TLR7 IL17A TLR9 CTLA4
Column: viruses-13-01272.nxml--Gene
Caption: for 30 s. Sequences and annealing temperatures for each primer pair are indicated in **Table 1**  Primers and annealing temperatures used for real time PCRTLR9TLR3TLR7IL-17ACTLA4TNFαIFNγβ-actin

Paper: PMC8310145
